Paper: PMC3781213
Source: Rummagene, which extracts columns of genes from supplementary tables. Genes are given as human symbols even where the study used another organism, and not in the table's order.

Column: NIHMS495802-supplement-12.xls-Sheet1-Table_S4_Genes_listed_in_fetal_liver_HSC_signature_and_their_differential_expression_in_C_EBPa_KO_and_control_HSCs; NIHMS495802-supplement-12.xls-Sheet1-Unnamed_1
Caption: in FL HSCs and KO HSCs, as compared to control HSCs (Figure 4b and **Table S3**)
Genes (131): EVL, CD53, CDCA8, CSRP2, SOCS2, IGSF6, RASGRP3, RNASE12, PDE3B, FSCN1, BTBD3, CPXM1, ANO10, GFPT2, PDGFC, FJX1, TYROBP, FLT3, PGLYRP1, SOX18, IGF2BP1, MPO, ID3, HMGA2, LRR1, SPATS2, ATP1B1, TPX2, RARA, EGLN3, KIF2C, RAMP2, FXYD1, DUSP22, NDN, GFI1, NETO2, CLEC4E, MSRB3, NCAPH, CECR2, NCAPG, EGFL7, PEG3, CXCR3, CLEC4G, IGF2R, JAM3, TPM4, GIMAP7, PTGR1, MFAP2, CNN3, BANK1, BEX2, ACP5, CCNB1, EBI3, FEN1, SPAG5, S100A16, GEN1, LGALS1, LIN28B, UNC13B, GEM, LTB, APOC1, CDC25C, PDXP, ACER3, SPRYD4, CTNNAL1, UBE2C, BIRC5, POSTN, HMCN1, ASPM, IGF2BP2, CYP27A1, ARHGAP11A, CALCRL, TSPAN14, TMTC2, MYADM, KIF15, DYNLL1, INCENP, LCLAT1, KPNA2, DNAJB7, ANPEP, CDH5, IGF2BP3, SATB1, RASSF9, FN1, IGF2, MORN4, MYO7A, LDB2, MASTL, PRR11, ID1, TSPAN6, CENPE, IGF1, ARMCX4, BUB1B, GJB3, P3H2, KIF23, CENPA, LMO1, TSPAN8, KMO, CD52, BRCA1, NEIL3, GIMAP4, THG1L, RPS4Y2, TNNI2, MAGED2, BUB1, DNMT3B, GRAP, RBP2, SLIT2, ARV1, IL36R
